Paper: PMC3657540
Gene lists read by software from the paper's tables and supplementary files (Rummagene). Names were converted to human gene symbols, whatever the organism studied; row order is not kept.

Column: 1742-2094-10-56-S1.docx-0-Gene
Caption: the Shapiro-Wilk normality test (P <0.05); >85% of these genes showed P values of <0.0**1**  Additional file 1: Table S1The Harrell–Davis distribution-free quantile estimator method applied to a pairwise comparison of the expression of each gene  Click here for file
Genes (85): B2M, BCL6, C3, C3AR1, C4A, CCL11, CCL13, CCL17, CCL19, CCL2, CCL21, CCL22, CCL23, CCL3, CCL4, CCL5, CCL7, CCL8, CCR1, CCR2, CCR3, CCR4, CCR7, CD40, CD40LG, CEBPB, CRP, CSF1, CXCL1, CXCL10, CXCL2, CXCL3, CXCL5, CXCL6, CXCL8, CXCL9, CXCR1, CXCR2, CXCR4, FASLG, FLT3LG, FOS, GAPDH, HDAC4, HPRT1, IFNG, IL10, IL10RB, IL18, IL18RAP, IL1A, IL1B, IL1R1, IL1RAP, IL1RN, IL22, IL22RA2, IL23A, IL23R, IL6, IL6R, IL9, ITGB2, KNG1, LTA, LTB, LY96, MYD88, NFATC3, NFKB1, NOS2, NR3C1, RIPK2, RPL13A, TIRAP, TLR1, TLR2, TLR3, TLR4, TLR5, TLR6, TLR7, TNF, TNFSF14, TOLLIP
